Paper: PMC3868612
Source: Rummagene, which extracts columns of genes from supplementary tables. Genes are given as human symbols even where the study used another organism, and not in the table's order.

Column: pone.0084486.s001.xls-Sheet1-Gene_symble
Caption: Japan. Primers for 12 genes were designed and synthesized (Jinsirui Biotechnology Company, Jiangsu, China, **Table S1**)  (XLS)  Click here for additional data file
Genes (9): CDH1 FOS HLA-B HLA-F HSP90AA1 ICAM1 JUN MYC WNT2B

Column: pone.0084486.s002.xls-N3-VS-R1_GeneDiffExpFilter-Symbol
Caption: and the parental CNE-2 cells using sequencing (1214 up-regulated mRNAs and 634 down-regulated mRNAs, **Table S2**)  (XLS)  Click here for additional data file
Genes (1844): A2M AAMDC ABCA1 ABCA13 ABCA4 ABCB1 ABCC6 ABCG1 ABHD17C ABHD6 ABLIM3 ACBD4 ACHE ACKR3 ACMSD ACOT11 ACRBP ACSL5 ACSM3 ACTA2 ACTL10 ACTN2 ACTR3C ACTRT3 ACVR2B ADAM11 ADAM22 ADAMTS1 ADAMTS10 ADAMTS15 ADAMTS16 ADAMTS5 ADAMTS6 ADAMTS8 ADAP1 ADCK1 ADD3 ADGRA2 ADGRB2 ADGRG1 ADGRG6 ADGRL1 ADGRL2 ADM ADM5 ADPRH ADRB1 ADRB2 AFAP1L1 AGER AGPAT4 AIF1L AJUBA AK9 AKAP5 AKNA AKNAD1 AKR1B10 AKR1C1 AKR1C2 ALAS1 ALOX15 ALOX5 ALPG ALPK2 ALPP AMDHD1 AMHR2 AMIGO1 AMIGO3 AMOTL2 AMZ1 ANG ANGPTL2 ANGPTL6 ANK2 ANK3 ANKRD1 ANKRD13B ANKRD13D ANKRD27 ANKRD29 ANKRD9 ANKS1A ANKS1B ANO2 ANO3 ANO7 ANO8 ANXA3 ANXA8 ANXA8L1 ANXA9 AOX1 AP1M2 AP4S1 AP5M1 AP5S1 APLN APOM AR ARC ARFGEF3 ARG2 ARHGAP22 ARHGAP23 ARHGAP26 ARHGAP27 ARHGAP4 ARHGAP42 ARHGEF2 ARHGEF3 ARHGEF33 ARHGEF35 ARID3A ARID5A ARK2C ARL15 ARMC2 ARMC5 ARMH4 ARNT2 ARRB1 ARRDC4 ARSJ ART1 ART5 ARTN ARVCF ASB13 ASB9 ASH2L ASIC1 ASMTL ASPNAT ATF5 ATG2A ATN1 ATOSB ATP13A5 ATP1B3 ATP2A3 ATP2B2 ATP6V0A4 ATP6V1C2 ATP7B ATP8B1 ATP8B2 ATP8B4 ATP9B ATPSCKMT ATXN7L2 AXDND1 AXIN2 B3GALT4 B4GALNT2 B4GALNT4 BACC1 BAIAP3 BAK1 BBC3 BBLN BBOF1 BBS12 BBS5 BCL3 BCL6B BCL7B BCL9 BCORL1 BDKRB2 BDNF BEAN1 BEGAIN BHLHE40 BMF BMP4 BORCS6 BORCS7 BRSK1 BSN BTBD8 BTG1 BTG2 C11orf96 C12orf57 C12orf75 C14orf132 C14orf93 C15orf61 C17orf58 C1QL1 C1QL4 C1QTNF1 C1RL C1orf116 C1orf53 C20orf204 C2CD2L C2orf15 C2orf42 C2orf81 C3 C3orf18 C6orf136 C7orf57 CA13 CAB39L CACNA1C CACNA1G CACNB1 CACNB4 CACNG8 CADM1 CADM4 CADPS2 CALHM6 CALML4 CAMK1 CAMK2A CAMK2N2 CAMKK1 CAMLG CAMSAP3 CAPN12 CAPN5 CARD16 CARMIL2 CARNS1 CASD1 CASKIN1 CASP1 CASP9 CASTOR1 CAV1 CAV2 CAVIN3 CBARP CBL CBLN2 CBX2 CBX8 CCDC110 CCDC122 CCDC134 CCDC14 CCDC183 CCDC197 CCDC28B CCDC61 CCDC68 CCDC80 CCDC9B CCL26 CCM2L CCN1 CCN2 CCNB1IP1 CCNG2 CCNL1 CCNO CCR10 CCSER1 CD163L1 CD177 CD24 CD2AP CD68 CD82 CDC14A CDH1 CDH15 CDH17 CDH2 CDH24 CDH8 CDK18 CDK6 CDKN2AIP CDKN2D CDON CEACAM7 CEBPA CEBPB CELF2 CEMIP CEMIP2 CENATAC CENPV CEP126 CEP135 CEP85L CERCAM CERS1 CERS4 CFAP45 CFAP58 CFAP70 CFAP73 CFB CFH CGA CGN CHCHD10 CHDH CHML CHN1 CHORDC1 CHRD CHRFAM7A CHRM4 CHRNA7 CHRNB1 CHST11 CHST6 CHST7 CHSY3 CIB2 CIITA CILP2 CIMIP2C CISH CITED2 CLCF1 CLCN2 CLDN15 CLDN23 CLDND2 CLEC2B CLEC3B CLGN CLIC2 CLMN CLTRN CMKLR2 CMTR2 CNGA3 CNKSR3 CNNM3 CNTFR CNTNAP1 COL25A1 COL2A1 COL6A2 COL8A1 COQ8A CORO6 COXFA4L2 CP CPA4 CPAMD8 CPB2 CPE CPLANE2 CPLX1 CPM CPT1C CRABP2 CRACD CRB1 CREB3L3 CREBRF CRISPLD2 CRLF2 CRTC2 CRYBG2 CRYGS CRYL1 CSF2RA CTAGE4 CTDSP2 CTNNBIP1 CTSD CTSF CTSS CUL1 CUTC CXCL2 CXCR4 CXorf38 CYBB CYFIP2 CYP11A1 CYP19A1 CYP20A1 CYP26B1 CYP27B1 CYP39A1 CYP4F11 CYRIA CYS1 DAB2 DACH1 DACT3 DAND5 DAPK1 DARS2 DBNDD1 DBNDD2 DBP DDC DDIT3 DDIT4 DDN DDO DDX17 DDX39A DDX3X DDX5 DDX60L DEAF1 DEDD2 DEF6 DEFB1 DENND1C DENND2D DEPDC7 DEPP1 DERL3 DES DGAT1 DHDH DHRS11 DHRS13 DIO2 DIPK1A DISP3 DKK1 DLG4 DLK2 DMAP1 DMBX1 DMPK DMRTA1 DNAAF3 DNAJA1 DNAJB5 DNAJC18 DNAJC28 DNAJC30 DNM1 DNM3 DNMT3B DNMT3L DOCK11 DOCK4 DOCK8 DOK3 DOK7 DOP1B DORIP1 DPYD DRC10 DRC3 DRD4 DRGX DSC3 DTNB DUSP16 DYRK2 EBF1 EBF3 EBF4 ECM2 EDA EDIL3 EDN1 EDN2 EEF2K EEIG1 EEPD1 EFHD1 EFNA2 EFNA3 EFNA4 EFNB1 EGF EGFL7 EID2B EID3 ELAC1 ELF3 ELFN1 ELK3 ELL3 ELMO3 ELN ELOVL6 EMILIN2 EML3 EML5 EMP2 ENO3 ENTPD8 ENTREP3 EPC1 EPC2 EPCAM EPHA7 EPHB6 EPOR EPS8L3 ERBB3 ERBB4 ERF ERO1B ERP29 ESRRA ESYT3 ETNK2 ETNPPL ETV1 ETV4 ETV5 EVA1B EXD3 EXO5 EXOC3L4 EXPH5 F11R F12 FADS2 FAIM FAM110A FAM110C FAM131A FAM131B FAM131C FAM133B FAM13C FAM149A FAM156A FAM167B FAM171A2 FAM174A FAM184A FAM217B FAM43A FAM53B FAM78A FAM89A FAM89B FAM9B FANCE FASN FAT4 FAXC FBLN2 FBXL3 FBXL6 FBXO2 FBXO27 FBXO32 FBXO36 FBXO41 FBXW10B FCF1 FCGBP FCGR2A FCHO1 FERMT3 FGD1 FGF13 FGF9 FGFBP1 FGFBP3 FGFR4 FGFRL1 FGGY FHL2 FHL3 FKRP FLVCR2 FMO5 FN1 FNDC11 FOS FOSB FOSL1 FOXD4 FOXD4L1 FOXF2 FOXQ1 FRAT1 FRMD4B FRS3 FRY FSAF1 FSD1 FSTL3 FUOM FUS FXYD1 FXYD4 FXYD5 FZD4 FZD6 FZD9 FZR1 GAB1 GABBR2 GABPB2 GABRA1 GABRB3 GAD1 GAGE2A GAL GALNT12 GALNT13 GALNT18 GALNTL6 GAREM2 GARIN5A GAS7 GATAD2B GBP2 GBX2 GCA GCOM1 GCSH GDAP1 GDF11 GDF15 GDPD1 GEM GFM1 GFOD1 GID4 GIT1 GJA3 GJB3 GJB5 GKAP1 GLI1 GLI4 GLP2R GLRX GLUL GMPR GNAL GNAO1 GNAZ GNB1L GNG4 GOLGA8A GOLGA8B GPC2 GPC5 GPCPD1 GPD1L GPNMB GPR137B GPR155 GPR160 GPR173 GPR176 GPR20 GPR37 GPT GRAMD1C GRAMD2A GRAMD2B GRB14 GRB7 GRIN3B GRK3 GSDMB GTF2A1 GTF2IRD2 GTPBP1 GUCY1A2 GXYLT2 H1-10 H2AC25 H2BC26 H2BC3 HABP4 HAL HAPLN3 HAS2 HBE1 HCFC1R1 HCN3 HCN4 HDAC11 HDAC5 HDC HECA HECTD2 HEG1 HEMK2 HES4 HES6 HES7 HEY1 HGD HHEX HIC1 HID1 HLA-B HLA-DRA HLA-DRB1 HLA-DRB3 HLA-DRB4 HLA-DRB5 HLA-F HLF HMGA1 HMGA2 HMGCS2 HMGN5 HNF4A HNRNPH3 HOMER1 HOMER2 HOXB6 HOXB8 HOXB9 HOXC13 HOXD10 HOXD11 HPCAL4 HRK HS6ST3 HSD11B1L HSD17B13 HSD17B14 HSD17B2 HSD17B6 HSD17B8 HSF2BP HSP90AA1 HSPB3 HTRA2 HUNK HYDIN HYKK ICAM1 ICAM5 ICOSLG ID1 ID2 ID3 IER3 IER5 IFFO2 IFI16 IFI27L2 IFIT1 IFITM1 IFITM10 IFNLR1 IFT56 IFT74 IGFBP1 IGFBP3 IGFN1 IGIP IKZF2 IL11 IL17REL IL1R1 IL1RAP IL20RB IL22RA1 IL27RA IL33 ILDR2 IMPG2 INAFM1 INCA1 INHBB INKA1 INO80B INO80C INPP5F INPP5J INSYN1 IQSEC1 IRAK2 IRF2 IRF5 IRF7 ISG20 ISL1 ISL2 ITGA2B ITGA7 ITGB8 ITPKA JMJD7 JMY JUN KALRN KANK3 KATNAL2 KBTBD3 KCNC4 KCND3 KCNH3 KCNH5 KCNJ11 KCNJ15 KCNJ16 KCNJ18 KCNK15 KCNMB3 KCNMB4 KCNQ2 KCNS3 KCTD15 KCTD17 KDM6B KDM8 KHDC1 KHDRBS3 KHK KIAA0040 KIAA1958 KIF12 KIF21B KIF26B KIF3C KIF5C KITLG KIZ KLC3 KLF17 KLF2 KLF4 KLF6 KLF7 KLHDC7A KLHDC8B KLHL24 KLHL25 KLHL3 KLHL30 KLHL31 KLHL41 KLHL42 KLHL8 KLRG2 KMT5C KNDC1 KREMEN2 KRT15 KRT17 KRT34 KRT8 KRT80 KYNU LAMC3 LANCL2 LANCL3 LARGE1 LARP6 LCA5 LCAT LCMT2 LCN15 LCORL LDAF1 LDLRAD3 LDLRAD4 LGALS3BP LGALS8 LGI3 LGR6 LHX6 LIF LIG4 LIME1 LIN7B LINGO2 LMBR1L LMO1 LMO7 LMTK1 LMTK3 LOC728392 LOX LOXL3 LPCAT2 LPCAT4 LPIN1 LPIN3 LPL LRFN3 LRIG1 LRIG3 LRP10 LRP1B LRP3 LRP4 LRR1 LRRC10B LRRC26 LRRC3 LRRC31 LRRC32 LRRC37B LRRC55 LRRC73 LRRC75A LRRC8B LRRC8C LRRIQ1 LRRK2 LSM10 LSM11 LTA4H LTBP2 LTBP4 LTF LURAP1L LY6G5B LYG1 MAB21L4 MACROD1 MAFB MAGEA11 MAGI1 MAGOH MALL MAML2 MAMSTR MAN1C1 MAOB MAP1A MAP3K12 MAP4K2 MAP7D1 MAPK15 MAPK4 MAPK8IP1 MAPRE3 MAPT MARCKS MARK4 MAST1 MAST3 MAST4 MB MBD6 MBNL3 MC1R MCF2L2 MCTP1 MCTS2 MDFI MDFIC MDP1 MED30 MEF2C MEPCE MESP1 MESP2 MET METTL1 MEX3A MEX3B MFAP5 MFGE8 MFSD2A MGST1 MICA MICAL2 MIF4GD MINDY1 MITF MLC1 MLKL MLXIPL MMD MMEL1 MMP24 MMRN2 MNX1 MOB3C MOB4 MOV10L1 MPHOSPH6 MPND MRAP2 MRAS MRC2 MRO MROH6 MRPL15 MTERF1 MTHFR MTMR7 MTRFR MUC13 MUC16 MUC4 MVB12B MXD1 MXD3 MXI1 MYB MYC MYCL MYCN MYD88 MYEOV MYH10 MYH8 MYL11 MYL9 MYLIP MYO15B MYO16 MYO1A MYO1F MYO5C MYO6 MYOM3 MYORG MYPN MYT1L N4BP2 N4BP3 NAAA NABP1 NAGS NANOS1 NAT1 NATD1 NAV2 NBL1 NBPF1 NBPF4 NCCRP1 NCOA5 NDEL1 NDFIP2 NECTIN1 NEDD9 NELFA NELL2 NES NEU3 NEURL1B NEUROG2 NEXN NFATC1 NFE2 NFE2L3 NFIX NFKBIE NHERF1 NHS NIBAN1 NICOL1 NID2 NINJ1 NINJ2 NIPAL1 NIPSNAP1 NKD2 NKX3-2 NME1-NME2 NOA1 NOL4L NOXA1 NPTXR NR1D1 NR4A3 NR6A1 NRARP NRDE2 NRGN NRP1 NRTN NRXN3 NT5C2 NT5M NTN1 NTNG2 NTSR1 NUB1 NUDT14 NUDT3 NUDT6 NUDT7 NUDT8 NUP35 NXPE3 NXPH3 NXPH4 NYAP2 OAF OCEL1 ODAD2 OGDHL OLAH OLFM2 OLFML1 OLR1 ONECUT2 OR2B6 OR51B2 OR51B4 OR51B5 OR51E2 OR51I1 ORAI3 OSBPL6 OSGIN1 OSTM1 OTUD1 OTUD7B OVGP1 OXCT2 P3H3 PABPC1L PABPC4L PAFAH1B3 PAG1 PAIP2B PAK1 PAK6 PAPPA2 PAPSS2 PAQR8 PARD6A PARD6B PAX6 PAX9 PBDC1 PBLD PBXIP1 PCBP4 PCDH1 PCDH12 PCDH15 PCDH7 PCDHAC2 PCDHB11 PCDHB16 PCDHGA10 PCDHGA4 PCK1 PCSK1 PCSK4 PCYOX1L PDE1A PDE1C PDE4A PDE5A PDE7B PDGFB PDK2 PDK4 PDLIM3 PDXP PDZD7 PDZK1 PELI1 PELI3 PER1 PGBD2 PGBD3 PGF PGM5 PGPEP1 PHF1 PHF11 PHF13 PHF21A PHF7 PHLDB3 PHOSPHO1 PI15 PI16 PIAS3 PID1 PIGG PIGL PIGW PIGZ PIH1D2 PIK3C2B PIK3CD PIK3R1 PIK3R2 PIK3R3 PILRA PILRB PIM2 PINK1 PITX2 PITX3 PJVK PKN1 PKNOX1 PKP2 PLA1A PLA2R1 PLAAT1 PLAAT4 PLAT PLAU PLCB2 PLCD1 PLCD4 PLCH2 PLEKHF1 PLEKHG1 PLEKHG5 PLEKHG6 PLEKHH2 PLEKHH3 PLEKHN1 PLEKHO1 PLEKHO2 PLIN1 PLK2 PLLP PLPPR2 PLS1 PLXDC2 PMAIP1 PMP22 PNKP PNMA6A PNP PNPLA2 PNRC1 POPDC3 POU2AF2 POU2F1 POU3F2 POU6F1 PPARG PPARGC1B PPDPFL PPFIA3 PPL PPM1H PPM1J PPM1K PPM1L PPP1R14C PPP1R15B PPP1R18 PPP1R3B PPP1R3C PPP1R9A PPP4R3A PRAF2 PRAME PRDM1 PRDM12 PRKACA PRKAR1B PRKD1 PRMT7 PROCR PROS1 PRP4K PRR16 PRR22 PRR7 PRRT2 PRRT3 PRSS12 PRSS16 PRSS27 PRSS36 PRSS56 PRTG PRTN3 PRX PRXL2B PSD PSD3 PSMB9 PSPN PSRC1 PSTPIP2 PTER PTGDS PTGER2 PTGER4 PTGES PTGS1 PTP4A3 PTPN13 PTPRB PTPRD PTPRE PTPRJ PTPRQ PTPRR PWWP2B PXDC1 PXK PXYLP1 PYROXD1 QPCTL RAB11FIP4 RAB11FIP5 RAB17 RAB26 RAB31 RAB37 RAB3A RAB3IP RAB43 RABGEF1 RABIF RAC3 RADIL RALGAPA2 RALGPS2 RAPGEF2 RAPGEF3 RAPGEF4 RAPGEFL1 RARA RASA4 RASD2 RASEF RASGEF1A RASGRP3 RASL11A RASSF4 RAVER2 RBM39 RBM5 RBP4 RCBTB2 RCOR2 RDH14 REEP2 REEP6 RELL2 REPS2 RERGL RGCC RGMA RGS14 RGS16 RGS18 RGS2 RGS3 RGS7 RHBDL3 RHEBL1 RHPN1 RIMKLA RIMKLB RIMS3 RIMS4 RIN1 RIN3 RINT1 RIPK2 RIPK4 RNASET2 RND3 RNF112 RNF122 RNF182 RNF215 RNF223 RNF32 RNF44 ROBO2 ROBO3 ROR1 RORC RPIA RPRM RPS16 RRP15 RSRP1 RTN4R RUNDC3A RWDD3 RYR2 S1PR2 S1PR3 SACK1B SAMD15 SAPCD2 SARDH SAT1 SATB1 SBDS SBK1 SCARF2 SCD5 SCG5 SCN1B SCN4A SCRN2 SDC2 SDF2L1 SEC14L2 SELENBP1 SELENOO SELENOP SEMA3D SEMA4B SEMA4C SEMA5A SEMA6A SEMA6B SENP8 SERAC1 SERPINB8 SERPINE2 SERPINI1 SERTAD1 SESN2 SFTPC SGSM1 SH2B2 SH2B3 SH2D3C SH2D4A SH2D5 SH3BGRL SH3BGRL2 SH3PXD2B SH3TC2 SHANK3 SHB SHD SHFL SHISA4 SIGIRR SIPA1 SIRPA SIRT4 SIX1 SIX4 SLC12A1 SLC16A4 SLC16A9 SLC17A5 SLC20A1 SLC22A23 SLC22A3 SLC25A10 SLC25A13 SLC25A16 SLC25A19 SLC25A22 SLC25A23 SLC25A27 SLC25A34 SLC27A1 SLC27A2 SLC29A1 SLC29A4 SLC2A4 SLC2A5 SLC30A3 SLC33A2 SLC35E4 SLC35F2 SLC37A4 SLC38A6 SLC41A1 SLC45A3 SLC45A4 SLC4A7 SLC51B SLC5A3 SLC6A12 SLC6A15 SLC6A19 SLC6A3 SLC6A9 SLC7A2 SLC7A6 SLC7A7 SLC9A3 SLCO1B3 SLCO1C1 SLCO2A1 SLCO2B1 SLCO5A1 SLITRK5 SLTM SMAD9 SMIM14 SMOC1 SMYD2 SNAI3 SNTA1 SNX16 SNX30 SOAT1 SOBP SOCS7 SORBS1 SORD SORT1 SOX12 SOX13 SOX6 SP140L SP6 SP9 SPAG4 SPATA17 SPATC1L SPEG SPINK13 SPINK6 SPINT2 SPOCD1 SPRY1 SPRY3 SPRY4 SPRYD7 SPTBN4 SPTBN5 SPX SRC SRCIN1 SREK1 SRL SRRM3 SRSF1 SRSF2 SRSF5 SRSF6 SRSF8 SSC4D SSTR1 SSTR5 ST14 ST3GAL5 ST6GALNAC6 ST7 STAB1 STAMBPL1 STAP2 STARD5 STC1 STEAP3 STK11 STK16 STK17A STK32C STK36 STMP1 STN1 STPG3 STRC STXBP1 STXBP6 STYXL1 SULF2 SULT2B1 SULT4A1 SUPT20HL2 SUSD1 SVOPL SYCE1L SYCP2 SYNC SYNGAP1 SYPL2 SYS1 SYT17 SYTL2 SYTL4 TACR1 TAF4B TAGLN TAP2 TBC1D10A TBC1D16 TBC1D4 TBKBP1 TBX19 TBX2 TBX3 TCF4 TEC TEF TENT5B TESK2 TESMIN TEX19 TFEB TFRC TGFB1 TGFB2 TGM1 THAP3 THBS1 THNSL1 THRA THRB TICAM1 TIGD2 TIMP4 TINAGL1 TIPE1 TJP3 TLCD3B TLR3 TLR4 TLR5 TM4SF1 TM7SF2 TMC4 TMC6 TMC7 TMC8 TMCC2 TMCC3 TMEFF1 TMEM102 TMEM121 TMEM129 TMEM132A TMEM139 TMEM151A TMEM158 TMEM160 TMEM229B TMEM256 TMEM38A TMEM44 TMEM45A TMEM52 TMEM52B TMEM80 TMEM86A TMEM8B TMEM9 TMOD1 TMPPE TMT1A TMTC2 TNC TNFAIP3 TNFRSF12A TNFRSF19 TNFRSF1B TNFRSF21 TNFRSF9 TNFSF9 TNK2 TNNC1 TNNT1 TNRC6C TNS4 TOB2 TOGARAM2 TOR1A TOR4A TOX TP53I11 TP53RK TP63 TPD52L1 TPST1 TPST2 TRAF1 TRIB1 TRIB2 TRIM29 TRIM59 TRIM6 TRIM62 TRIML2 TRMO TRMT10B TRMT13 TRMT9B TRPC3 TRPM3 TRPS1 TSACC TSC22D3 TSGA10 TSHZ1 TSHZ2 TSPAN18 TSPAN33 TSPAN5 TSPAN9 TSPYL6 TTC12 TTC39A TTC39B TTC39C TTC7B TTC9C TTLL6 TTLL7 TTN TTPAL TTYH2 TTYH3 TUB TUBG2 TUSC3 TVP23A TWF2 TWIST1 TXNDC16 TXNDC5 TXNIP TXNRD2 TYMP UBALD2 UBE2S UBTD1 UBXN8 UCN UCP2 UGCG UNC13A UNC5CL UNC93B1 UPK3B USH1G USP16 USP27X USP35 USP49 VAPB VASH1 VAT1 VAV1 VAV3 VDR VEGFB VEGFC VEPH1 VGF VGLL3 VIPR2 VMA12 VMAC VPS35L VPS37D VTCN1 VTN VWDE VWF WBP4 WDR4 WDR72 WFDC1 WFIKKN1 WNT11 WNT2B WNT5A WSCD1 WWOX XAGE2 XKR5 XKRX XXYLT1 YBX2 YPEL1 YPEL2 YPEL3 YPEL4 YWHAB ZBED3 ZBTB1 ZBTB18 ZBTB38 ZBTB42 ZBTB7A ZC3H10 ZC3H12B ZC3H12C ZCWPW1 ZDHHC14 ZDHHC2 ZDHHC24 ZEB2 ZFPM1 ZFX ZFYVE28 ZMAT1 ZMYND10 ZMYND11 ZNF140 ZNF185 ZNF221 ZNF250 ZNF268 ZNF274 ZNF277 ZNF280B ZNF284 ZNF296 ZNF429 ZNF451 ZNF467 ZNF48 ZNF480 ZNF487 ZNF497 ZNF516 ZNF517 ZNF540 ZNF547 ZNF552 ZNF555 ZNF57 ZNF572 ZNF579 ZNF581 ZNF618 ZNF627 ZNF676 ZNF700 ZNF703 ZNF709 ZNF75A ZNF763 ZNF77 ZNF774 ZNF775 ZNF783 ZNF786 ZNF80 ZNF821 ZNF837 ZNF860 ZNF865 ZNF879 ZNG1A ZRANB2 ZSCAN2 ZSCAN5A ZSWIM4

Column: pone.0084486.s003.xls-Sheet1-Target_Genes
Caption: up-regulated and 20 down-regulated genes and their relationships to the miRNAs are listed in **Table S3**  (XLS)  Click here for additional data file
Genes (18): ABCB1 AGER CADM1 CAV1 CDH1 CRISPLD2 DAB2 FOS HSP90AA1 ID1 ID2 JUN KLF6 N4BP2 NR4A3 SLCO1B3 TLR3 ZEB2

Column: pone.0084486.s003.xls-Sheet1-Target_Genes_1
Caption: up-regulated and 20 down-regulated genes and their relationships to the miRNAs are listed in **Table S3**  (XLS)  Click here for additional data file
Genes (29): A2M ALOX5 ANG BDNF CCNG2 CD82 CDH2 CTNNBIP1 CXCR4 ERP29 FBLN2 HLA-F ICAM1 LTF MICA MTHFR MYC PPARG PSMB9 PTP4A3 TGFB1 TLR4 TMEM8B TNFRSF19 TP63 TWIST1 TYMP WNT2B ZMYND10
